Paper: PMC6211131
Source: Rummagene, which extracts columns of genes from supplementary tables. Genes are given as human symbols even where the study used another organism, and not in the table's order.

Column: genes-09-00465.nxml--DAPC_Cluster; genes-09-00465-s001.xlsx-Additional_file_1_Table_S1-Unnamed_6; genes-09-00465-s001.xlsx-Additional_file_1_Table_S2-Unnamed_5
Caption: values were significant and ranged from 0.122 (C5–C6) and 0.502 (C3–C4), as shown in **Table 3**  Differentiation indices (FST) between all pairwise combination of clusters identified by DAPC performed on 136 durum wheat ex situ accessions and 28 varietiesC1C2C3C4C5C6
Genes (5): C2, C3, C4A, C5, C6
